Paper: PMC7849189
Source: Rummagene, which extracts columns of genes from supplementary tables. Genes are given as human symbols even where the study used another organism, and not in the table's order.

Column: fphar-11-602369.nxml--ID_Gene; table2.docx-0-ID_Gene
Caption: Finally, **Table 3**  Differential clustering of gene variants detected in 28 male patients with erectile dysfunction included in the study, grouped according to drug response of presence of adverse drug reactionPDE2APDE3APDE11ACYP2C9CYP2D7
Genes (23): ACE, CYP2C9, CYP2D6, CYP2D7, CYP3A4, CYP3A5, GNB3, NOS1, NOS3, PDE10A, PDE11A, PDE1A, PDE1B, PDE1C, PDE2A, PDE3A, PDE3B, PDE4A, PDE5A, PDE6A, PDE7A, PDE9A, VEGFA

Column: fphar-11-602369.nxml--ID_target; table3.docx-0-ID_target
Genes (5): CYP2C9, CYP2D7, PDE11A, PDE2A, PDE3A
